Paper: PMC3603549
Source: Rummagene, which extracts columns of genes from supplementary tables. Genes are given as human symbols even where the study used another organism, and not in the table's order.

Column: ISRN.GASTROENTEROLOGY2013-710856.nxml--Gene; ISRN.GASTROENTEROLOGY2013-710856.nxml--Colon
Genes (6): IL1B MT-CO2 IL10 NFASC CCL2 TNF

Column: ISRN.GASTROENTEROLOGY2013-710856.nxml--Liver
Genes (7): CRP NFASC IL10 IL1B MT-CO2 CCL2 TNF
